Gene lists read by software from the paper's tables and supplementary files (Rummagene). Names were converted to human gene symbols, whatever the organism studied; row order is not kept.

Genes (10): KDM4B, KDM5C, KDM4C, KDM5D, KDM5A, KDM5B, KDM6A, KDM4D, KDM4A, KDM6B
Column: v1.xml-Table_1-Gene

Paper: PMC13606303
